Paper: PMC10326020 (part 2 of 7)
Gene lists read by software from the paper's tables and supplementary files (Rummagene). Names were converted to human gene symbols, whatever the organism studied; row order is not kept.

Column: 41467_2023_39729_MOESM12_ESM.xlsx-SupplementaryData9-BMP2_associations3
Caption: compared to that induced by TGFβ1 (Fig. 6a, top). Correspondingly, TGFβ1 induced morphologically larger cells11**9**  Supplementary Data 9
Genes (2183): A2ML1 A4GALT AADAT AARS1 ABCA12 ABCA6 ABCB6 ABCC2 ABCC3 ABCD1 ABCG1 ABHD16A ABHD17C ABHD4 ABHD5 ABI3BP ABLIM1 ABLIM2 ABR ABTB2 ACAT2 ACER3 ACKR3 ACKR4 ACLY ACOD1 ACOT11 ACOT7 ACOT9 ACOX2 ACP2 ACP3 ACSF2 ACSL4 ACSL5 ACTG1 ACTN1 ADAM12 ADAM19 ADAMTS1 ADAMTS15 ADAMTS6 ADAR ADCY7 ADGRA3 ADGRE2 ADGRE5 ADGRF1 ADGRG1 ADGRL2 ADH1B ADIRF ADM ADORA2B AFAP1L1 AFAP1L2 AHNAK2 AIM2 AKAP12 AKIP1 AKR1B10 AKR1B15 AKR1C1 AKR1C2 AKR1C3 ALDH1A2 ALDH1A3 ALDH1B1 ALDH1L2 ALDH3A1 ALDH3B1 ALDH3B2 ALDOC ALOX12B ALOX15B ALOX5AP ALPK1 ALPP ALYREF AMD1 AMOTL2 AMTN ANG ANGPT1 ANGPTL4 ANK2 ANK3 ANKRD2 ANKRD65 ANLN ANO4 ANP32E ANPEP ANXA3 ANXA5 ANXA6 ANXA8 ANXA8L1 AOX1 AP1S3 AP5B1 APBB2 APBB3 APCDD1 APOBEC3B APOL1 APOL2 APOL3 APOL4 APOL6 AQP9 ARF4 ARHGAP11A ARHGAP22 ARHGAP26 ARHGAP29 ARHGEF10 ARHGEF18 ARHGEF37 ARHGEF39 ARHGEF40 ARID5A ARID5B ARL4A ARL4C ARL4D ARRDC2 ARRDC3 ARSI ART3 ASAP3 ASF1B ASNS ASPG ASPHD2 ASPM ASS1 ATAD2 ATAD3B ATAD5 ATF3 ATOH8 ATOSB ATP10B ATP13A3 ATP1A1 ATP2B4 ATP6V0A4 ATP6V0E2 ATP6V1B1 ATP8A2 ATP8B2 AUNIP AURKA AURKB AVPI1 AXL AZGP1 B2M B3GALNT1 B3GNT2 B3GNT3 B3GNT8 B4GALT6 BACH1 BAG1 BAMBI BARD1 BASP1 BATF2 BATF3 BBC3 BBOX1 BCAN BCAP29 BCAR3 BCKDHA BCL11A BCL2L1 BCL2L11 BCL2L12 BCL2L14 BCL6 BDH1 BDKRB1 BDKRB2 BEST2 BHLHE40 BHLHE41 BICDL1 BICDL2 BIN1 BIRC3 BIRC5 BKGD BLACAT1 BLM BLNK BLTP3A BLVRB BMAL1 BMERB1 BMF BMP2 BMP6 BNIP3 BPGM BRCA2 BRI3BP BRIP1 BST2 BTC BTG1 BTG2 BTN2A2 BTN3A1 BTN3A2 BTN3A3 BUB1 BUB1B C11orf24 C11orf91 C12orf75 C18orf54 C1R C1RL C1S C1orf21 C1orf210 C2 C20orf141 C3 C4A C4B C4orf36 C5AR1 C5AR2 C5orf46 CA2 CA9 CACFD1 CACNA2D3 CACYBP CALCOCO1 CALCRL CALHM2 CALM1 CALM3 CALML3 CALML5 CALU CAMK2B CAMK2D CAMK2N1 CAMKK1 CAMLG CAP1 CAP2 CAPN2 CAPN3 CAPRIN2 CARD10 CARHSP1 CASP1 CASP10 CASP14 CASP7 CASP8 CASTOR1 CAVIN3 CBLB CBR3 CBS CCBE1 CCDC107 CCDC134 CCDC150 CCDC18 CCDC68 CCDC69 CCDC71L CCDC80 CCL20 CCN1 CCN5 CCNA1 CCNA2 CCNB1 CCNB2 CCND1 CCNE1 CCNF CCNJL CCNP CCPG1 CD14 CD164L2 CD24 CD274 CD276 CD36 CD40 CD47 CD53 CD55 CD59 CD68 CD7 CD70 CD74 CD82 CD9 CDA CDC20 CDC25B CDC25C CDC42BPG CDC42EP2 CDC42EP4 CDC6 CDC7 CDCA3 CDCA5 CDCA8 CDCP1 CDH16 CDH2 CDH4 CDK1 CDK14 CDK18 CDK2 CDKN1C CDKN2D CDKN3 CDR2 CDR2L CDSN CEACAM1 CEBPD CEL CELSR2 CENPA CENPE CENPF CENPH CENPI CENPK CENPL CENPM CENPO CENPP CENPS-CORT CENPW CENPX CEP55 CEP57L1 CERCAM CERK CES1 CES2 CES4A CFAP251 CFB CFH CFL1 CGAS CGB5 CGB8 CHAC1 CHAF1A CHAF1B CHCHD10 CHEK2 CHI3L2 CHN1 CHORDC1 CHRD CHRNA9 CHRNB1 CHST11 CHST15 CHST2 CHTF18 CIART CIDEB CIITA CIMAP1B CIP2A CIPC CIT CITED2 CITED4 CKB CKLF CKS1B CKS2 CLCA2 CLCF1 CLDN1 CLDN4 CLDN7 CLEC2B CLIC2 CLIC3 CLMB CLMN CLMP CLSPN CLU CMKLR2 CMPK2 CMTM3 CMTM7 CNFN CNN2 CNN3 CNTNAP1 COBL COL12A1 COL27A1 COL28A1 COL2A1 COL4A1 COL4A2 COL6A1 COL6A3 COL7A1 COL8A1 CORO1A CORO2B CORO6 COTL1 COXFA4L3 CPA4 CPAP CPE CPNE2 CRABP2 CRAT CRCT1 CREB3 CREBRF CREG2 CRIP2 CRLF1 CRYAB CRYBG2 CSAG3 CSE1L CSF1 CSF3 CSGALNACT1 CSRNP1 CST6 CTNNAL1 CTPS1 CTSB CTSC CTSF CTSH CTSS CTSV CXCL1 CXCL11 CXCL14 CXCL16 CXCL17 CXCL2 CXCL3 CXCL9 CXCR1 CXCR4 CYB5D2 CYBRD1 CYFIP2 CYLD CYP1A1 CYP1B1 CYP21A2 CYP3A5 CYP4B1 CYP4F11 CYP4F12 CYP4F3 CYP4V2 CYP51A1 CYRIA CYSRT1 CYTH1 D2HGDH DAAM1 DAB2 DAPK2 DAPK3 DAPL1 DAW1 DBF4 DBF4B DBNDD2 DBP DCAKD DCBLD2 DCK DCLRE1B DCN DCST2 DDAH2 DDIAS DDIT3 DDIT4 DDR1 DDX11 DDX39A DDX60L DEFB1 DEFB131B DENND1A DENND1C DENND2B DEPDC1 DEPDC1B DEPTOR DEXI DGAT2 DGKI DGLUCY DHCR7 DHRS13 DHRS2 DHRS3 DHRS9 DHX37 DHX58 DIO2 DIXDC1 DKK1 DLG5 DLGAP5 DLL1 DLX2 DLX3 DMBT1 DNA2 DNAJA1 DNAJB2 DNAJB5 DNAJC12 DNAJC4 DNAJC9 DOC2A DOCK10 DOCK2 DOHH DOK4 DOK7 DPYD DPYSL3 DQX1 DRAM1 DSC2 DSC3 DSG3 DSG4 DSN1 DSP DST DTL DTX3L DUOXA1 DUSP10 DUSP2 DUSP23 DUSP4 DUSP5 DUSP6 DUSP8 DYRK4 E2F7 EBP ECM2 ECSCR ECT2 EDARADD EDN1 EDN2 EEIG1 EFEMP1 EFNA1 EFNA3 EFNB3 EGR1 EGR3 EHD1 EHD4 EHF EIF2AK2 EIF4A2 EIF4B EIF4EBP3 EIF5A2 ELF3 ELFN2 ELL2 ELL3 ELOVL4 EML1 EMP1 EMP3 ENC1 ENKUR ENTPD2 ENTPD3 EPAS1 EPB41L1 EPB41L2 EPB41L4A EPCAM EPGN EPHA2 EPHB2 EPHB3 EPHB6 EPHX2 EPHX4 EPN3 EPOP EPPK1 EPS8 ERAP1 ERBB3 EREG ERI1 ERMAP ERRFI1 ERVMER34-1 ESPL1 ESPN ETNK2 ETS1 ETS2 ETV1 ETV4 ETV7 EVA1A EVI2A EVI2B EVPLL EXOC3L1 EXOSC5 EXOSC8 EXOSC9 EZH2 F2R F3 F5 FABP4 FAM107B FAM110C FAM111B FAM114A1 FAM167A FAM167B FAM171A1 FAM20A FAM20C FAM220A FAM241B FAM25A FAM25C FAM43A FAM78B FAM81A FANCA FANCB FAP FAT2 FAXDC2 FBLIM1 FBLN1 FBN1 FBN2 FBXL16 FBXO2 FBXO32 FCGR2A FDCSP FDPS FEN1 FERMT1 FGD6 FGF1 FGF13 FGF2 FGF5 FGFBP1 FGFR3 FHL2 FHOD1 FHOD3 FIGNL1 FJX1 FKBP5 FLI1 FLNB FLOT2 FLRT2 FLRT3 FLT3LG FLVCR2 FMC1 FMN2 FMNL1 FNDC3B FNDC4 FOLR1 FOS FOSL2 FOXM1 FOXN1 FOXO1 FOXQ1 FRMD3 FRMD6 FSCN1 FST FSTL1 FSTL3 FTH1 FTL FUS FUZ FXYD3 FXYD5 FYB1 FYN FZD8 GAA GABARAPL1 GABRA2 GABRE GADD45A GADD45B GALNT10 GALNT15 GALNT2 GALNT3 GALNT6 GAMT GAREM1 GAS2L3 GAS6 GBP1 GBP2 GBP3 GBP4 GBP6 GCA GCH1 GCHFR GCLC GCNT1 GCNT3 GDF11 GDF15 GDPD3 GDPD5 GEMIN4 GFAP GFPT2 GGT5 GIMAP2 GINS1 GINS2 GINS3 GJA5 GJB2 GJC1 GK GLA GLCCI1 GLDC GLIPR1 GLS2 GLUD1 GM2A GMNN GNA15 GNAO1 GNG11 GNG4 GNPNAT1 GOLM1 GPAM GPAT3 GPD2 GPM6A GPM6B GPNMB GPR141 GPR155 GPR15LG GPR161 GPR39 GPR68 GPRC5A GPRC5C GPT GPX2 GPX4 GRAMD1B GRAMD2A GRAMD2B GRAMD4 GRB14 GREB1 GREB1L GRHL1 GRINA GSDMB GSDMC GSDMD GSN GSTK1 GSTO1 GTSE1 H1-0 H1-2 H2AC25 H2AC6 H2BC12 H2BC21 H2BC5 H3C6 H4C14 H4C15 H4C8 HADHB HAGHL HAPLN3 HAS3 HASPIN HAT1 HAUS7 HAUS8 HBEGF HBP1 HCFC1R1 HDAC5 HDAC9 HEG1 HELLS HELZ2 HERPUD1 HES1 HES2 HES7 HEXD HEY1 HIF1A HIP1 HLA-A HLA-B HLA-C HLA-DOA HLA-DOB HLA-DQA2 HLA-DQB1 HLA-DQB2 HLA-DRA HLA-DRB1 HLA-E HLA-F HMGA1 HMGA2 HMGB2 HMGB3 HMGCS1 HMGN5 HMMR HMOX1 HNRNPA3 HOMER2 HOMER3 HOXA5 HOXC13 HP HPDL HPGD HPRT1 HR HS3ST3A1 HSD11B1 HSD11B1L HSD17B2 HSD3B7 HSF2BP HSF4 HSH2D HSPA1A HSPB1 HSPE1 HSPG2 HYI ICAM4 ICAM5 ID1 ID2 ID3 IDI1 IDO1 IDUA IER3 IFFO2 IFI16 IFI27 IFI30 IFI35 IFI44 IFI44L IFI6 IFIT1 IFIT3 IFIT5 IFITM1 IFITM10 IFITM2 IFITM3 IFNLR1 IFT38 IGBP1 IGF1R IGFBP2 IGFBP3 IGFBP6 IGFL1 IGFL2 IGFL3 IGFLR1 IGSF3 IGSF9 IGSF9B IKBIP IL12RB1 IL13RA1 IL15RA IL17RC IL17RE IL18 IL18R1 IL1A IL1B IL1R1 IL1R2 IL1RAPL2 IL1RN IL20RA IL20RB IL23A IL24 IL27RA IL31RA IL32 IL33 IL33R IL4R IL6 IL6R IL7 IL7R ILK IMPDH1 INAVA INHBA INO80C INPP4B INPP5D INSC INSIG1 INSYN2B IQCJ-SCHIP1 IQGAP2 IQGAP3 IRF1 IRF2 IRF2BPL IRF6 IRF7 IRF9 IRX3 IRX5 ISG15 ITGA1 ITGA10 ITGA2 ITGA3 ITGA5 ITGA6 ITGAV ITGB2 ITGB3 ITGB5 ITGB6 ITGB8 ITK ITPK1 IVL JAG1 JAK2 JDP2 JMJD6 JPT1 JRK JUN JUNB JUP KANK2 KANK4 KCNIP3 KCNJ15 KCNK15 KCNK5 KCNMB4 KCNQ3 KCTD11 KCTD14 KCTD15 KDELR3 KHDRBS3 KHK KIAA0040 KIAA0513 KIF11 KIF14 KIF18A KIF20A KIF20B KIF21B KIF23 KIF2C KIF4A KIFC1 KIFC3 KIRREL1 KLC3 KLC4 KLF11 KLF6 KLHDC4 KLHDC7B KLHDC8B KLHL24 KLHL25 KLHL38 KLK10 KLK5 KLK7 KLK8 KNSTRN KNTC1 KPNA2 KRT1 KRT10 KRT13 KRT14 KRT15 KRT17 KRT18 KRT4 KRT6A KRT6C KRT7 KRT78 KRT8 KRT80 KRT81 KRT85 KRT86 KRTDAP KSR1 KYNU L1CAM LAD1 LAMA3 LAMB1 LAMB2 LAMB3 LAMB4 LAMC2 LAMP3 LAP3 LARGE2 LARP6 LAT2 LBH LBR LCAT LCE3D LCE3E LCN2 LCP1 LDLR LEF1 LETMD1 LFNG LGALS1 LGALS7B LGALS9 LGMN LHFPL6 LIF LIFR LIG1 LIMA1 LIMCH1 LIN7B LMCD1 LMO4 LMO7 LOC102723553 LOX LOXL2 LPAR5 LPAR6 LPCAT1 LPXN LRAT LRATD1 LRCH2 LRG1 LRP1 LRP3 LRP8 LRR1 LRRC59 LRRC8C LRRK1 LRRK2 LSM6 LTB4R LTB4R2 LTBP1 LTBP2 LTBP3 LTBP4 LTC4S LURAP1L LY6D LY6E LY6G6C LY6K LY96 LYLDT1 LYPD3 LYRM9 LZTS3 MACROD1 MAD2L1 MAF MAGED1 MAGED2 MAGOHB MALL MAN1A1 MANF MAOA MAP1B MAP2 MAP2K3 MAP3K5 MAP3K7CL MAP3K8 MAP3K9 MAP4K4 MAPK13 MAPRE3 MARCKSL1 MARCO MASTL MATN3 MB21D2 MBOAT2 MCAM MCF2 MCL1 MCM10 MCM3 MCM4 MCM5 MCM7 MCM8 MCTP1 MCUB MDFI MDGA1 MDK MED24 MEFV MELK MELTF METRN METTL9 MFAP5 MGLL MICAL1 MICB MILR1 MIOS MIS18A MISP MITF MKI67 MKNK2 MLKL MLLT11 MLPH MMD MME MMP1 MMP10 MMP14 MMP2 MMP25 MMP9 MOB3C MOCOS MOV10 MPRIP MPZL2 MR1 MRAS MRC2 MREG MRGPRX3 MROH6 MSANTD3 MSH2 MSH6 MSLN MSMO1 MSN MSRB3 MT1E MT1X MT2A MTBP MTFR1L MTFR2 MTHFD1L MTHFD2 MTHFD2L MTHFR MTMR11 MTSS1 MTURN MTUS1 MUC1 MUC21 MVD MVP MX1 MXD3 MXI1 MXRA8 MYADM MYBL1 MYBL2 MYD88 MYEOV MYH15 MYH9 MYL7 MYO10 MYO1B MYORG MYOT NABP1 NAGK NALCN NASP NAV1 NAV2 NAV3 NBPF20 NCAPD2 NCAPD3 NCAPG2 NCAPH NCAPH2 NCCRP1 NCEH1 NCF2 NCOA7 NDC1 NDRG1 NDUFC2-KCTD14 NECTIN1 NEDD4L NEDD9 NEIL1 NEIL3 NEK2 NEK6 NEMP1 NEMP2 NEURL1B NEXN NFASC NFIL3 NFKBIZ NGEF NIBAN2 NINJ1 NIPAL4 NKPD1 NLGN2 NLRC5 NLRP1 NLRP3 NMI NMU NNMT NOCT NOL4L NOTCH1 NOTCH3 NOXA1 NPM3 NR1D2 NR1H3 NRG1 NRGN NRP1 NRP2 NSD2 NSG1 NT5C3A NT5DC2 NT5E NTSR1 NUAK1 NUAK2 NUB1 NUDCD1 NUDT1 NUDT15 NUF2 NUP107 NUP210 NUP93 NUPR1 NUSAP1 OAS1 OAS2 OCIAD2 OCLN ODAPH ODC1 ODF2 OGFR OGFRL1 OIP5 OLAH OLFM4 OLR1 OPN3 OR2A7 ORAI2 ORAI3 ORC6 OSBP2 OSBPL5 OSBPL7 OVOL1 P2RX4 P2RY2 P3H2 P4HA2 P4HA3 P4HTM PAK3 PALLD PAN2 PANX1 PAPLN PAPSS2 PAQR5 PAQR6 PAQR7 PARD3 PARP2 PARPBP PBK PBX1 PBXIP1 PC PCBP3 PCDH1 PCDH7 PCDH9 PCDHGA10 PCED1B PCGF5 PCK2 PCLAF PCSK1 PDCD1LG2 PDGFA PDGFB PDGFC PDK2 PDK4 PDLIM2 PDLIM7 PDP1 PDPN PDSS1 PDXK PDZK1 PDZK1IP1 PEG10 PERP PFAS PFKFB3 PFN1 PGBD5 PGBDF PGCKA1 PGGHG PGLYRP3 PGM2L1 PGM3 PGP PHC2 PHF11 PHF19 PHGDH PHLDA1 PHLDB1 PHLDB3 PI3 PIERCE2 PIF1 PIK3C2B PIK3CD PIK3IP1 PIK3R3 PINK1 PIR PITPNC1 PITPNM3 PJA1 PKDCC PKMYT1 PLA2G2A PLA2G4A PLA2G4F PLA2G6 PLAAT2 PLAAT4 PLAC8 PLAT PLAU PLAUR PLCB4 PLCD1 PLCH2 PLD5 PLEK2 PLEKHA4 PLEKHA7 PLEKHG2 PLEKHG4 PLEKHO1 PLK1 PLK2 PLK4 PLOD1 PLOD2 PLPP4 PLPPR2 PLSCR1 PLSCR3 PLSCR4 PLXDC2 PLXNA2 PLXNB1 PMAIP1 PMEPA1 PMP22 PNLIPRP3 PNPLA2 PNRC1 POC1A PODXL POGLUT3 POLA1 POLM POLQ POLR1G POLR3G POLR3K PORCN POSTN PPARD PPARGC1A PPARGC1B PPBP PPFIA4 PPL PPM1L PPP1R15A PPP1R3B PPP2R2B PPP2R2C PPP2R5B PRC1 PRDM1 PRICKLE2 PRKAG2 PRKCH PROM2 PROSER2 PRR11 PRR15 PRR15L PRR5L PRRX2 PRSS23 PRSS3 PRSS8 PRUNE2 PRXL2A PSAT1 PSCA PSMA4 PSMB10 PSMB8 PSMB9 PSMC3IP PSMD2 PSME1 PSME2 PSRC1 PTGES PTGS2 PTHLH PTN PTPN12 PTPRF PTPRK PTPRS PTPRU PTPRZ1 PTTG1 PVR PXDC1 PXDN PXN PXYLP1 PYGL QSOX1 RAB26 RAB27A RAB27B RAB30 RAB31 RAB32 RAB38 RAB43 RAB4B RAB7B RACGAP1 RAD18 RAD51 RAD54B RAET1E RAET1G RAET1L RAI14 RALB RALGDS RALGPS2 RAMP1 RANBP1 RANGAP1 RAPGEF3 RAPGEFL1 RAPH1 RARRES1 RASGEF1B RASL11B RASSF5 RASSF6 RASSF7 RBCK1 RBL1 RBM47 RBMS2 RBP4 RDH10 REC8 RELB RELT RETREG1 RFC2 RFC3 RFC5 RFTN1 RFX5 RGCC RGMA RGS2 RGS3 RHBDF1 RHBDF2 RHCG RHEBL1 RHOBTB2 RHOBTB3 RHOC RHOF RHOU RHOV RHPN1 RIBC2 RIGI RILP RIN2 RIPK2 RIPK4 RMI2 RNASE4 RNASE7 RNF152 RNF19B RNF213 ROBO4 ROR1 RORC ROS1 RPE65 RPGR RPS6KA2 RPS6KL1 RRAS RRM1 RRM2 RSAD2 RSPO2 RTN1 RTN2 RTN4R RTN4RL1 RTP4 RUMY1 RUMY2 RUMY3 RUSC2 S100A10 S100A2 S100A3 S100A7 S100A8 S100A9 S100P S1PR3 SAA1 SAA2 SAA2-SAA4 SACK1A SACK1D SACK1E SACK1G SAMD11 SAMD9 SAMHD1 SAMSN1 SAP30 SAPCD2 SAT1 SCARA3 SCD SCD5 SCEL SCG5 SCGB1A1 SCGB3A2 SCHIP1 SCML1 SCNN1B SCNN1G SCPEP1 SDCBP2 SDF2L1 SDR16C5 SDSL SEC24D SEC31B SEC61G SECTM1 SEL1L3 SELENOM SELENOP SEMA3A SEMA3C SEMA4B SEMA6A SEMA7A SEPTIN4 SEPTIN5 SEPTIN6 SERINC2 SERPINA1 SERPINA3 SERPINA5 SERPINB1 SERPINB2 SERPINB3 SERPINB5 SERPINB7 SERPINE1 SERPINE2 SERPINF1 SERPING1 SERTAD4 SESN1 SFMBT2 SFN SFTPD SGK1 SGO1 SGPP2 SH2B3 SH2D2A SH2D3A SH2D4A SH2D5 SH3BGRL3 SH3BP2 SH3BP5 SH3KBP1 SH3RF2 SH3TC1 SH3TC2 SHFL SHISA4 SIAE SIPA1L2 SIX1 SKA3 SKP2 SLAMF8 SLAMF9 SLC10A6 SLC12A4 SLC12A7 SLC16A13 SLC16A14 SLC16A2 SLC16A4 SLC16A5 SLC19A1 SLC1A3 SLC1A4 SLC20A1 SLC22A23 SLC22A5 SLC25A18 SLC25A19 SLC25A22 SLC25A23 SLC25A27 SLC25A28 SLC25A29 SLC26A2 SLC27A2 SLC27A6 SLC29A1 SLC29A2 SLC29A3 SLC2A1 SLC2A11 SLC2A14 SLC2A3 SLC2A5 SLC2A9 SLC35C1 SLC35F3 SLC37A1 SLC39A13 SLC44A2 SLC44A5 SLC45A3 SLC46A3 SLC47A2 SLC4A11 SLC67A1 SLC6A9 SLC7A11 SLC7A2 SLC7A8 SLC9A7 SLCO2A1 SLCO3A1 SLFN12 SLFN13 SLFN5 SLITRK6 SLPI SLURP2 SMAD6 SMAD7 SMAD9 SMAGP SMARCD3 SMC1A SMC2 SMC4 SMCO4 SMIM14 SMIM29 SMOC1 SMOX SMPD1 SMPDL3B SMS SMTN SMTNL1 SMURF2 SNAI1 SNCA SNCG SNN SOCS1 SOCS3 SORT1 SOX4 SOX7 SOX9 SP110 SP140 SP140L SPAG1 SPAG5 SPARC SPC24 SPC25 SPDL1 SPHK1 SPINK5 SPINK6 SPOCD1 SPOCK1 SPRED1 SPRED3 SPRR1A SPRR1B SPRR2A SPRR2D SPRR2E SPRR2G SPRR3 SPRY1 SPRY4 SPSB1 SPX SQLE SQOR SQSTM1 SRD5A1 SRD5A3 SRGAP3 SRGN SRPX SRPX2 SRRM2 SRSF7 SSBP2 SSR3 ST3GAL4 ST6GALNAC2 STAC2 STAMBPL1 STARD10 STARD4 STARD5 STAT1 STAT2 STAT3 STC1 STEAP1 STEAP2 STEAP4 STK10 STK17A STK39 STMN1 STMN3 STOM STON2 STRA6 STX11 STX1A SULF2 SULT1A4 SULT1E1 SULT2B1 SUSD2 SUSD4 SUV39H1 SVIL SYBU SYDE1 SYNC SYNE2 SYNJ2 SYNM SYNPO SYT12 SYTL1 TACC2 TACC3 TACSTD2 TAF13 TAF1A TAGLN TAGLN2 TAGLN3 TAP1 TAP2 TAPBPL TBC1D16 TBC1D2 TBC1D30 TBC1D8 TBL1X TCEA2 TCEAL3 TCF19 TCOF1 TCP11L1 TCP11L2 TDRD9 TEAD4 TEDC1 TEDC2 TEF TENM4 TENT5A TENT5B TESK2 TEX29 TEX30 TFAP4 TFCP2L1 TFPI2 TFRC TG TGFA TGFB1I1 TGFB2 TGFBI TGFBR1 TGFBR2 TGFBR3 TGM1 TGM2 TGM5 THBS3 THEM5 THEM6 THEMIS2 THRA THSD4 TIAM1 TIMELESS TIMP2 TIMP3 TINAGL1 TINCR TIPIN TJP3 TK1 TLL1 TLR3 TM4SF1 TM4SF19 TMC4 TMC6 TMCC2 TMCC3 TMED7-TICAM2 TMED9 TMEM125 TMEM129 TMEM132A TMEM140 TMEM154 TMEM156 TMEM176B TMEM255B TMEM265 TMEM40 TMEM54 TMEM63C TMEM92 TMEM98 TMPO TMPRSS11E TMPRSS3 TMSB4X TMT1A TNC TNFAIP2 TNFAIP3 TNFAIP6 TNFRSF11B TNFRSF14 TNFRSF21 TNFRSF6B TNFSF10 TNFSF11 TNFSF13 TNFSF13B TNFSF14 TNIK TNNI2 TNS1 TOE1 TOM1 TOMM34 TONSL TOP1 TOP2A TOR4A TP53 TP53I11 TP53INP1 TP63 TP73 TPD52L1 TPM3 TPM4 TPRN TPST1 TPX2 TRA2B TRABD2A TRAF3IP3 TRAFD1 TRANK1 TRAPPC6A TREM1 TRIB2 TRIB3 TRIM15 TRIM16 TRIM21 TRIM29 TRIM31 TRIM40 TRIM69 TRIML2 TRIP13 TRMT6 TRNP1 TROAP TRPM2 TSC22D2 TSPAN13 TSPAN15 TSPAN18 TSPAN5 TSPAN7 TSPAN9 TSPYL2 TTK TTLL1 TUBA1A TUBA1C TUBA4A TUBB TUBB2B TUBB3 TUBB4B TUBE1 TUBG1 TUFT1 TWIST1 TXNIP TXNRD1 TYRO3 TYSND1 UACA UAP1 UBA7 UBASH3B UBD UBE2C UBE2H UBE2L6 UBE2S UBE2T UBTD1 UCN2 UGCG UGT1A6 UGT1A7 UHRF1 ULBP2 ULK1 UNC13D UNC5B UPK3BL1 UPP1 USP18 USP54 UST UTRN VAMP5 VARS2 VASN VAT1 VAV3 VEGFA VEGFC VGF VGLL3 VIM VIPR1 VPS9D1 VRK1 VSIG10L VSNL1 VSTM2L VWA3B WARS1 WBP1L WDHD1 WDR25 WDR62 WIPI1 WNT3 WNT5A WNT7A WNT9A WRAP53 WTIP XAF1 XDH XRCC2 XRCC3 XRN1 YIPF5 YPEL5 ZBED2 ZBED3 ZBP1 ZBTB16 ZBTB22 ZBTB7B ZC3H12A ZEB1 ZEB2 ZFP36L1 ZFP57 ZGRF1 ZMIZ1 ZNF114 ZNF185 ZNF267 ZNF365 ZNF367 ZNF467 ZNF519 ZNF581 ZNF608 ZNF750 ZNFX1 ZSCAN31 ZWILCH ZWINT

Column: 41467_2023_39729_MOESM12_ESM.xlsx-SupplementaryData9-BMP2_associations4
Caption: compared to that induced by TGFβ1 (Fig. 6a, top). Correspondingly, TGFβ1 induced morphologically larger cells11**9**  Supplementary Data 9
Genes (2185): A2ML1 A4GALT AADAT AARS1 ABCA12 ABCA6 ABCB6 ABCC2 ABCC3 ABCD1 ABCG1 ABHD16A ABHD17C ABHD4 ABHD5 ABI3BP ABLIM1 ABLIM2 ABR ABTB2 ACAT2 ACER3 ACKR3 ACKR4 ACLY ACOD1 ACOT11 ACOT7 ACOT9 ACOX2 ACP2 ACP3 ACSF2 ACSL4 ACSL5 ACTG1 ACTN1 ADAM12 ADAM19 ADAMTS1 ADAMTS15 ADAMTS6 ADAR ADCY7 ADGRA3 ADGRE2 ADGRE5 ADGRF1 ADGRG1 ADGRL2 ADH1B ADIRF ADM ADORA2B AFAP1L1 AFAP1L2 AHNAK2 AIM2 AKAP12 AKIP1 AKR1B10 AKR1B15 AKR1C1 AKR1C2 AKR1C3 ALDH1A2 ALDH1A3 ALDH1B1 ALDH1L2 ALDH3A1 ALDH3B1 ALDH3B2 ALDOC ALOX12B ALOX15B ALOX5AP ALPK1 ALPP ALYREF AMD1 AMOTL2 AMTN ANG ANGPT1 ANGPTL4 ANK2 ANK3 ANKRD2 ANKRD65 ANLN ANO4 ANP32E ANPEP ANXA3 ANXA5 ANXA6 ANXA8 ANXA8L1 AOX1 AP1S3 AP5B1 APBB2 APBB3 APCDD1 APOBEC3B APOL1 APOL2 APOL3 APOL4 APOL6 AQP9 ARF4 ARHGAP11A ARHGAP11B ARHGAP22 ARHGAP26 ARHGAP29 ARHGEF10 ARHGEF18 ARHGEF37 ARHGEF39 ARHGEF40 ARID5A ARID5B ARL4A ARL4C ARL4D ARRDC2 ARRDC3 ARSI ART3 ASAP3 ASF1B ASNS ASPG ASPHD2 ASPM ASS1 ATAD2 ATAD3B ATAD5 ATF3 ATOH8 ATOSB ATP10B ATP13A3 ATP1A1 ATP2B4 ATP6V0A4 ATP6V0E2 ATP6V1B1 ATP8A2 ATP8B2 AUNIP AURKA AURKB AVPI1 AXL AZGP1 B2M B3GALNT1 B3GNT2 B3GNT3 B3GNT8 B4GALT6 BACH1 BAG1 BAMBI BARD1 BASP1 BATF2 BATF3 BBC3 BBOX1 BCAN BCAP29 BCAR3 BCKDHA BCL11A BCL2L1 BCL2L11 BCL2L12 BCL2L14 BCL6 BDH1 BDKRB1 BDKRB2 BEST2 BHLHE40 BHLHE41 BICDL1 BICDL2 BIN1 BIRC3 BIRC5 BKGD BLACAT1 BLM BLNK BLTP3A BLVRB BMAL1 BMERB1 BMF BMP2 BMP6 BNIP3 BPGM BRCA2 BRI3BP BRIP1 BST2 BTC BTG1 BTG2 BTN2A2 BTN3A1 BTN3A2 BTN3A3 BUB1 BUB1B C11orf24 C11orf91 C12orf75 C18orf54 C1R C1RL C1S C1orf21 C1orf210 C2 C20orf141 C3 C4A C4B C4orf36 C5AR1 C5AR2 C5orf46 CA2 CA9 CACFD1 CACNA2D3 CACYBP CALCOCO1 CALCRL CALHM2 CALM1 CALM3 CALML3 CALML5 CALU CAMK2B CAMK2D CAMK2N1 CAMKK1 CAMLG CAP1 CAP2 CAPN2 CAPN3 CAPRIN2 CARD10 CARHSP1 CASP1 CASP10 CASP14 CASP7 CASP8 CASTOR1 CAVIN3 CBLB CBR3 CBS CCBE1 CCDC107 CCDC134 CCDC150 CCDC18 CCDC68 CCDC69 CCDC71L CCDC80 CCL20 CCN1 CCN5 CCNA1 CCNA2 CCNB1 CCNB2 CCND1 CCNE1 CCNF CCNJL CCNP CCPG1 CD14 CD164L2 CD24 CD274 CD276 CD36 CD40 CD47 CD53 CD55 CD59 CD68 CD7 CD70 CD74 CD82 CD9 CDA CDC20 CDC25B CDC25C CDC42BPG CDC42EP2 CDC42EP4 CDC6 CDC7 CDCA3 CDCA5 CDCA8 CDCP1 CDH16 CDH2 CDH4 CDK1 CDK14 CDK18 CDK2 CDKN1C CDKN2D CDKN3 CDR2 CDR2L CDSN CEACAM1 CEBPD CEL CELSR2 CENPA CENPE CENPF CENPH CENPI CENPK CENPL CENPM CENPO CENPP CENPS-CORT CENPW CENPX CEP55 CEP57L1 CERCAM CERK CES1 CES2 CES4A CFAP251 CFB CFH CFL1 CGAS CGB5 CGB8 CHAC1 CHAF1A CHAF1B CHCHD10 CHEK2 CHI3L2 CHN1 CHORDC1 CHRD CHRNA9 CHRNB1 CHST11 CHST15 CHST2 CHTF18 CIART CIDEB CIITA CIMAP1B CIP2A CIPC CIT CITED2 CITED4 CKB CKLF CKS1B CKS2 CLCA2 CLCF1 CLDN1 CLDN4 CLDN7 CLEC2B CLIC2 CLIC3 CLMB CLMN CLMP CLSPN CLU CMKLR2 CMPK2 CMTM3 CMTM7 CNFN CNN2 CNN3 CNTNAP1 COBL COL12A1 COL27A1 COL28A1 COL2A1 COL4A1 COL4A2 COL6A1 COL6A3 COL7A1 COL8A1 CORO1A CORO2B CORO6 COTL1 COXFA4L3 CPA4 CPAP CPE CPNE2 CRABP2 CRAT CRCT1 CREB3 CREBRF CREG2 CRIP2 CRLF1 CRYAB CRYBG2 CSAG3 CSE1L CSF1 CSF3 CSGALNACT1 CSRNP1 CST6 CTNNAL1 CTPS1 CTSB CTSC CTSF CTSH CTSS CTSV CXCL1 CXCL11 CXCL14 CXCL16 CXCL17 CXCL2 CXCL3 CXCL9 CXCR1 CXCR4 CYB5D2 CYBRD1 CYFIP2 CYLD CYP1A1 CYP1B1 CYP21A2 CYP3A5 CYP4B1 CYP4F11 CYP4F12 CYP4F3 CYP4V2 CYP51A1 CYRIA CYSRT1 CYTH1 D2HGDH DAAM1 DAB2 DAPK2 DAPK3 DAPL1 DAW1 DBF4 DBF4B DBNDD2 DBP DCAKD DCBLD2 DCK DCLRE1B DCN DCST2 DDAH2 DDIAS DDIT3 DDIT4 DDR1 DDX11 DDX39A DDX60L DEFB1 DEFB131B DENND1A DENND1C DENND2B DEPDC1 DEPDC1B DEPTOR DEXI DGAT2 DGKI DGLUCY DHCR7 DHRS13 DHRS2 DHRS3 DHRS9 DHX37 DHX58 DIO2 DIXDC1 DKK1 DLG5 DLGAP5 DLL1 DLX2 DLX3 DMBT1 DNA2 DNAJA1 DNAJB2 DNAJB5 DNAJC12 DNAJC4 DNAJC9 DOC2A DOCK10 DOCK2 DOHH DOK4 DOK7 DPYD DPYSL3 DQX1 DRAM1 DSC2 DSC3 DSG3 DSG4 DSN1 DSP DST DTL DTX3L DUOXA1 DUSP10 DUSP2 DUSP23 DUSP4 DUSP5 DUSP6 DUSP8 DYRK4 E2F7 EBP ECM2 ECSCR ECT2 EDARADD EDN1 EDN2 EEIG1 EFEMP1 EFNA1 EFNA3 EFNB3 EGR1 EGR3 EHD1 EHD4 EHF EIF2AK2 EIF4A2 EIF4B EIF4EBP3 EIF5A2 ELF3 ELFN2 ELL2 ELL3 ELOVL4 EML1 EMP1 EMP3 ENC1 ENKUR ENTPD2 ENTPD3 EPAS1 EPB41L1 EPB41L2 EPB41L4A EPCAM EPGN EPHA2 EPHB2 EPHB3 EPHB6 EPHX2 EPHX4 EPN3 EPOP EPPK1 EPS8 ERAP1 ERBB3 EREG ERI1 ERMAP ERRFI1 ERVMER34-1 ESPL1 ESPN ETNK2 ETS1 ETS2 ETV1 ETV4 ETV7 EVA1A EVI2A EVI2B EVPLL EXOC3L1 EXOSC5 EXOSC8 EXOSC9 EZH2 F2R F3 F5 FABP4 FAM107B FAM110C FAM111B FAM114A1 FAM167A FAM167B FAM171A1 FAM20A FAM20C FAM220A FAM241B FAM25A FAM25C FAM43A FAM78B FAM81A FANCA FANCB FAP FAT2 FAXDC2 FBLIM1 FBLN1 FBN1 FBN2 FBXL16 FBXO2 FBXO32 FCGR2A FDCSP FDPS FEN1 FERMT1 FGD6 FGF1 FGF13 FGF2 FGF5 FGFBP1 FGFR3 FHL2 FHOD1 FHOD3 FIGNL1 FJX1 FKBP5 FLI1 FLNB FLOT2 FLRT2 FLRT3 FLT3LG FLVCR2 FMC1 FMN2 FMNL1 FNDC3B FNDC4 FOLR1 FOS FOSL2 FOXM1 FOXN1 FOXO1 FOXQ1 FRMD3 FRMD6 FSCN1 FST FSTL1 FSTL3 FTH1 FTL FUS FUZ FXYD3 FXYD5 FYB1 FYN FZD8 GAA GABARAPL1 GABRA2 GABRE GADD45A GADD45B GALNT10 GALNT15 GALNT2 GALNT3 GALNT6 GAMT GAREM1 GAS2L3 GAS6 GBP1 GBP2 GBP3 GBP4 GBP6 GCA GCH1 GCHFR GCLC GCNT1 GCNT3 GDF11 GDF15 GDPD3 GDPD5 GEMIN4 GFAP GFPT2 GGT5 GIMAP2 GINS1 GINS2 GINS3 GJA5 GJB2 GJC1 GK GLA GLCCI1 GLDC GLIPR1 GLS2 GLUD1 GM2A GMNN GNA15 GNAO1 GNG11 GNG4 GNPNAT1 GOLM1 GPAM GPAT3 GPD2 GPM6A GPM6B GPNMB GPR141 GPR155 GPR15LG GPR161 GPR39 GPR68 GPRC5A GPRC5C GPT GPX2 GPX4 GRAMD1B GRAMD2A GRAMD2B GRAMD4 GRB14 GREB1 GREB1L GRHL1 GRINA GSDMB GSDMC GSDMD GSN GSTK1 GSTO1 GTSE1 H1-0 H1-2 H2AC18 H2AC25 H2AC6 H2BC12 H2BC21 H2BC5 H3C6 H4C14 H4C15 H4C8 HADHB HAGHL HAPLN3 HAS3 HASPIN HAT1 HAUS7 HAUS8 HBEGF HBP1 HCFC1R1 HDAC5 HDAC9 HEG1 HELLS HELZ2 HERPUD1 HES1 HES2 HES7 HEXD HEY1 HIF1A HIP1 HLA-A HLA-B HLA-C HLA-DOA HLA-DOB HLA-DQA2 HLA-DQB1 HLA-DQB2 HLA-DRA HLA-DRB1 HLA-E HLA-F HMGA1 HMGA2 HMGB2 HMGB3 HMGCS1 HMGN5 HMMR HMOX1 HNRNPA3 HOMER2 HOMER3 HOXA5 HOXC13 HP HPDL HPGD HPRT1 HR HS3ST3A1 HSD11B1 HSD11B1L HSD17B2 HSD3B7 HSF2BP HSF4 HSH2D HSPA1A HSPB1 HSPE1 HSPG2 HYI ICAM4 ICAM5 ID1 ID2 ID3 IDI1 IDO1 IDUA IER3 IFFO2 IFI16 IFI27 IFI30 IFI35 IFI44 IFI44L IFI6 IFIT1 IFIT3 IFIT5 IFITM1 IFITM10 IFITM2 IFITM3 IFNLR1 IFT38 IGBP1 IGF1R IGFBP2 IGFBP3 IGFBP6 IGFL1 IGFL2 IGFL3 IGFLR1 IGSF3 IGSF9 IGSF9B IKBIP IL12RB1 IL13RA1 IL15RA IL17RC IL17RE IL18 IL18R1 IL1A IL1B IL1R1 IL1R2 IL1RAPL2 IL1RN IL20RA IL20RB IL23A IL24 IL27RA IL31RA IL32 IL33 IL33R IL4R IL6 IL6R IL7 IL7R ILK IMPDH1 INAVA INHBA INO80C INPP4B INPP5D INSC INSIG1 INSYN2B IQCJ-SCHIP1 IQGAP2 IQGAP3 IRF1 IRF2 IRF2BPL IRF6 IRF7 IRF9 IRX3 IRX5 ISG15 ITGA1 ITGA10 ITGA2 ITGA3 ITGA5 ITGA6 ITGAV ITGB2 ITGB3 ITGB5 ITGB6 ITGB8 ITK ITPK1 IVL JAG1 JAK2 JDP2 JMJD6 JPT1 JRK JUN JUNB JUP KANK2 KANK4 KCNIP3 KCNJ15 KCNK15 KCNK5 KCNMB4 KCNQ3 KCTD11 KCTD14 KCTD15 KDELR3 KHDRBS3 KHK KIAA0040 KIAA0513 KIF11 KIF14 KIF18A KIF20A KIF20B KIF21B KIF23 KIF2C KIF4A KIFC1 KIFC3 KIRREL1 KLC3 KLC4 KLF11 KLF6 KLHDC4 KLHDC7B KLHDC8B KLHL24 KLHL25 KLHL38 KLK10 KLK5 KLK7 KLK8 KNSTRN KNTC1 KPNA2 KRT1 KRT10 KRT13 KRT14 KRT15 KRT17 KRT18 KRT4 KRT6A KRT6C KRT7 KRT78 KRT8 KRT80 KRT81 KRT85 KRT86 KRTDAP KSR1 KYNU L1CAM LAD1 LAMA3 LAMB1 LAMB2 LAMB3 LAMB4 LAMC2 LAMP3 LAP3 LARGE2 LARP6 LAT2 LBH LBR LCAT LCE3D LCE3E LCN2 LCP1 LDLR LEF1 LETMD1 LFNG LGALS1 LGALS7B LGALS9 LGMN LHFPL6 LIF LIFR LIG1 LIMA1 LIMCH1 LIN7B LMCD1 LMO4 LMO7 LOX LOXL2 LPAR5 LPAR6 LPCAT1 LPXN LRAT LRATD1 LRCH2 LRG1 LRP1 LRP3 LRP8 LRR1 LRRC59 LRRC8C LRRK1 LRRK2 LSM6 LTB4R LTB4R2 LTBP1 LTBP2 LTBP3 LTBP4 LTC4S LURAP1L LY6D LY6E LY6G6C LY6K LY96 LYLDT1 LYPD3 LYRM9 LZTS3 MACROD1 MAD2L1 MAF MAGED1 MAGED2 MAGOHB MALL MAN1A1 MANF MAOA MAP1B MAP2 MAP2K3 MAP3K5 MAP3K7CL MAP3K8 MAP3K9 MAP4K4 MAPK13 MAPRE3 MARCKSL1 MARCO MASTL MATN3 MB21D2 MBOAT2 MCAM MCF2 MCL1 MCM10 MCM3 MCM4 MCM5 MCM7 MCM8 MCTP1 MCUB MDFI MDGA1 MDK MED24 MEFV MELK MELTF METRN METTL9 MFAP5 MGLL MICAL1 MICB MILR1 MIOS MIS18A MISP MITF MKI67 MKNK2 MLKL MLLT11 MLPH MMD MME MMP1 MMP10 MMP14 MMP2 MMP25 MMP9 MOB3C MOCOS MOV10 MPRIP MPZL2 MR1 MRAS MRC2 MREG MRGPRX3 MROH6 MSANTD3 MSH2 MSH6 MSLN MSMO1 MSN MSRB3 MT1E MT1X MT2A MTBP MTFR1L MTFR2 MTHFD1L MTHFD2 MTHFD2L MTHFR MTMR11 MTSS1 MTURN MTUS1 MUC1 MUC21 MVD MVP MX1 MXD3 MXI1 MXRA8 MYADM MYBL1 MYBL2 MYD88 MYEOV MYH15 MYH9 MYL7 MYO10 MYO1B MYORG MYOT NABP1 NAGK NALCN NASP NAV1 NAV2 NAV3 NBPF20 NCAPD2 NCAPD3 NCAPG2 NCAPH NCAPH2 NCCRP1 NCEH1 NCF2 NCOA7 NDC1 NDRG1 NDUFC2-KCTD14 NECTIN1 NEDD4L NEDD9 NEIL1 NEIL3 NEK2 NEK6 NEMP1 NEMP2 NEURL1B NEXN NFASC NFIL3 NFKBIZ NGEF NIBAN2 NINJ1 NIPAL4 NKPD1 NLGN2 NLRC5 NLRP1 NLRP3 NMI NMU NNMT NOCT NOL4L NOTCH1 NOTCH3 NOX5 NOXA1 NPM3 NR1D2 NR1H3 NRG1 NRGN NRP1 NRP2 NSD2 NSG1 NT5C3A NT5DC2 NT5E NTSR1 NUAK1 NUAK2 NUB1 NUDCD1 NUDT1 NUDT15 NUF2 NUP107 NUP210 NUP93 NUPR1 NUSAP1 OAS1 OAS2 OCIAD2 OCLN ODAPH ODC1 ODF2 OGFR OGFRL1 OIP5 OLAH OLFM4 OLR1 OPN3 OR2A7 ORAI2 ORAI3 ORC6 OSBP2 OSBPL5 OSBPL7 OVOL1 P2RX4 P2RY2 P3H2 P4HA2 P4HA3 P4HTM PAK3 PALLD PALM2AKAP2 PAN2 PANX1 PAPLN PAPSS2 PAQR5 PAQR6 PAQR7 PARD3 PARP2 PARPBP PBK PBX1 PBXIP1 PC PCBP3 PCDH1 PCDH7 PCDH9 PCDHGA10 PCED1B PCGF5 PCK2 PCLAF PCSK1 PDCD1LG2 PDGFA PDGFB PDGFC PDK2 PDK4 PDLIM2 PDLIM7 PDP1 PDPN PDSS1 PDXK PDZK1 PDZK1IP1 PEG10 PERP PFAS PFKFB3 PFN1 PGBD5 PGBDF PGCKA1 PGGHG PGLYRP3 PGM2L1 PGM3 PGP PHC2 PHF11 PHF19 PHGDH PHLDA1 PHLDB1 PHLDB3 PI3 PIERCE2 PIF1 PIK3C2B PIK3CD PIK3IP1 PIK3R3 PINK1 PIR PITPNC1 PITPNM3 PJA1 PKDCC PKMYT1 PLA2G2A PLA2G4A PLA2G4F PLA2G6 PLAAT2 PLAAT4 PLAC8 PLAT PLAU PLAUR PLCB4 PLCD1 PLCH2 PLD5 PLEK2 PLEKHA4 PLEKHA7 PLEKHG2 PLEKHG4 PLEKHO1 PLK1 PLK2 PLK4 PLOD1 PLOD2 PLPP4 PLPPR2 PLSCR1 PLSCR3 PLSCR4 PLXDC2 PLXNA2 PLXNB1 PMAIP1 PMEPA1 PMP22 PNLIPRP3 PNPLA2 PNRC1 POC1A PODXL POGLUT3 POLA1 POLM POLQ POLR1G POLR2J3 POLR3G POLR3K PORCN POSTN PPARD PPARGC1A PPARGC1B PPBP PPFIA4 PPL PPM1L PPP1R15A PPP1R3B PPP2R2B PPP2R2C PPP2R5B PRC1 PRDM1 PRICKLE2 PRKAG2 PRKCH PROM2 PROSER2 PRR11 PRR15 PRR15L PRR5L PRRX2 PRSS23 PRSS3 PRSS8 PRUNE2 PRXL2A PSAT1 PSCA PSMA4 PSMB10 PSMB8 PSMB9 PSMC3IP PSMD2 PSME1 PSME2 PSRC1 PTGES PTGS2 PTHLH PTN PTPN12 PTPRF PTPRK PTPRS PTPRU PTPRZ1 PTTG1 PVR PXDC1 PXDN PXN PXYLP1 PYGL QSOX1 RAB26 RAB27A RAB27B RAB30 RAB31 RAB32 RAB38 RAB43 RAB4B RAB7B RACGAP1 RAD18 RAD51 RAD54B RAET1E RAET1G RAET1L RAI14 RALB RALGDS RALGPS2 RAMP1 RANBP1 RANGAP1 RAPGEF3 RAPGEFL1 RAPH1 RARRES1 RASGEF1B RASL11B RASSF5 RASSF6 RASSF7 RBCK1 RBL1 RBM47 RBMS2 RBP4 RDH10 REC8 RELB RELT RETREG1 RFC2 RFC3 RFC5 RFTN1 RFX5 RGCC RGMA RGS2 RGS3 RHBDF1 RHBDF2 RHCG RHEBL1 RHOBTB2 RHOBTB3 RHOC RHOF RHOU RHOV RHPN1 RIBC2 RIGI RILP RIN2 RIPK2 RIPK4 RMI2 RNASE4 RNASE7 RNF152 RNF19B RNF213 ROBO4 ROR1 RORC ROS1 RPE65 RPGR RPS6KA2 RPS6KL1 RRAS RRM1 RRM2 RSAD2 RSPO2 RTN1 RTN2 RTN4R RTN4RL1 RTP4 RUMY1 RUMY2 RUMY3 RUSC2 S100A10 S100A2 S100A3 S100A7 S100A8 S100A9 S100P S1PR3 SAA1 SAA2 SAA2-SAA4 SACK1A SACK1D SACK1E SACK1G SAMD11 SAMD9 SAMHD1 SAMSN1 SAP30 SAPCD2 SAT1 SCARA3 SCD SCD5 SCEL SCG5 SCGB1A1 SCGB3A2 SCHIP1 SCML1 SCNN1B SCNN1G SCPEP1 SDCBP2 SDF2L1 SDR16C5 SDSL SEC24D SEC31B SEC61G SECTM1 SEL1L3 SELENOM SELENOP SEMA3A SEMA3C SEMA4B SEMA6A SEMA7A SERINC2 SERPINA1 SERPINA3 SERPINA5 SERPINB1 SERPINB2 SERPINB3 SERPINB5 SERPINB7 SERPINE1 SERPINE2 SERPINF1 SERPING1 SERTAD4 SESN1 SFMBT2 SFN SFTPD SGK1 SGO1 SGPP2 SH2B3 SH2D2A SH2D3A SH2D4A SH2D5 SH3BGRL3 SH3BP2 SH3BP5 SH3KBP1 SH3RF2 SH3TC1 SH3TC2 SHFL SHISA4 SIAE SIPA1L2 SIX1 SKA3 SKP2 SLAMF8 SLAMF9 SLC10A6 SLC12A4 SLC12A7 SLC16A13 SLC16A14 SLC16A2 SLC16A4 SLC16A5 SLC19A1 SLC1A3 SLC1A4 SLC20A1 SLC22A23 SLC22A5 SLC25A18 SLC25A19 SLC25A22 SLC25A23 SLC25A27 SLC25A28 SLC25A29 SLC26A2 SLC27A2 SLC27A6 SLC29A1 SLC29A2 SLC29A3 SLC2A1 SLC2A11 SLC2A14 SLC2A3 SLC2A5 SLC2A9 SLC35C1 SLC35F3 SLC37A1 SLC39A13 SLC44A2 SLC44A5 SLC45A3 SLC46A3 SLC47A2 SLC4A11 SLC67A1 SLC6A9 SLC7A11 SLC7A2 SLC7A8 SLC9A7 SLCO2A1 SLCO3A1 SLFN12 SLFN13 SLFN5 SLITRK6 SLPI SLURP2 SMAD6 SMAD7 SMAD9 SMAGP SMARCD3 SMC1A SMC2 SMC4 SMCO4 SMIM14 SMIM29 SMOC1 SMOX SMPD1 SMPDL3B SMS SMTN SMTNL1 SMURF2 SNAI1 SNCA SNCG SNN SOCS1 SOCS3 SOD2 SORT1 SOX4 SOX7 SOX9 SP110 SP140 SP140L SPAG1 SPAG5 SPARC SPC24 SPC25 SPDL1 SPHK1 SPINK5 SPINK6 SPOCD1 SPOCK1 SPRED1 SPRED3 SPRR1A SPRR1B SPRR2A SPRR2D SPRR2E SPRR2G SPRR3 SPRY1 SPRY4 SPSB1 SPX SQLE SQOR SQSTM1 SRD5A1 SRD5A3 SRGAP3 SRGN SRPX SRPX2 SRRM2 SRSF7 SSBP2 SSR3 ST3GAL4 ST6GALNAC2 STAC2 STAMBPL1 STARD10 STARD4 STARD5 STAT1 STAT2 STAT3 STC1 STEAP1 STEAP2 STEAP4 STK10 STK17A STK39 STMN1 STMN3 STOM STON2 STRA6 STX11 STX1A SULF2 SULT1A4 SULT1E1 SULT2B1 SUSD2 SUSD4 SUV39H1 SVIL SYBU SYDE1 SYNC SYNE2 SYNJ2 SYNM SYNPO SYT12 SYTL1 TACC2 TACC3 TACSTD2 TAF13 TAF1A TAGLN TAGLN2 TAGLN3 TAP1 TAP2 TAPBPL TBC1D16 TBC1D2 TBC1D30 TBC1D8 TBL1X TCEA2 TCEAL3 TCF19 TCOF1 TCP11L1 TCP11L2 TDRD9 TEAD4 TEDC1 TEDC2 TEF TENM4 TENT5A TENT5B TESK2 TEX29 TEX30 TFAP4 TFCP2L1 TFPI2 TFRC TG TGFA TGFB1I1 TGFB2 TGFBI TGFBR1 TGFBR2 TGFBR3 TGM1 TGM2 TGM5 THBS3 THEM5 THEM6 THEMIS2 THRA THSD4 TIAM1 TIMELESS TIMP2 TIMP3 TINAGL1 TINCR TIPIN TJP3 TK1 TLL1 TLR3 TM4SF1 TM4SF19 TMC4 TMC6 TMCC2 TMCC3 TMED7-TICAM2 TMED9 TMEM125 TMEM129 TMEM132A TMEM140 TMEM154 TMEM156 TMEM176B TMEM255B TMEM265 TMEM40 TMEM54 TMEM63C TMEM92 TMEM98 TMPO TMPRSS11E TMPRSS3 TMSB4X TMT1A TNC TNFAIP2 TNFAIP3 TNFAIP6 TNFRSF11B TNFRSF14 TNFRSF21 TNFRSF6B TNFSF10 TNFSF11 TNFSF13 TNFSF13B TNFSF14 TNIK TNNI2 TNS1 TOE1 TOM1 TOMM34 TONSL TOP1 TOP2A TOR4A TP53 TP53I11 TP53INP1 TP63 TP73 TPD52L1 TPM3 TPM4 TPRN TPST1 TPX2 TRA2B TRABD2A TRAF3IP3 TRAFD1 TRANK1 TRAPPC6A TREM1 TRIB2 TRIB3 TRIM15 TRIM16 TRIM21 TRIM29 TRIM31 TRIM40 TRIM69 TRIML2 TRIP13 TRMT6 TRNP1 TROAP TRPM2 TSC22D2 TSPAN13 TSPAN15 TSPAN18 TSPAN5 TSPAN7 TSPAN9 TSPYL2 TTK TTLL1 TUBA1A TUBA1C TUBA4A TUBB TUBB2B TUBB3 TUBB4B TUBE1 TUBG1 TUFT1 TWIST1 TXNIP TXNRD1 TYRO3 TYSND1 UACA UAP1 UBA7 UBASH3B UBD UBE2C UBE2H UBE2L6 UBE2S UBE2T UBTD1 UCN2 UGCG UGT1A6 UGT1A7 UHRF1 ULBP2 ULK1 UNC13D UNC5B UPK3BL1 UPP1 USP18 USP54 UST UTRN VAMP5 VARS2 VASN VAT1 VAV3 VEGFA VEGFC VGF VGLL3 VIM VIPR1 VPS9D1 VRK1 VSIG10L VSNL1 VSTM2L VWA3B WARS1 WBP1L WDHD1 WDR25 WDR62 WIPI1 WNT3 WNT5A WNT7A WNT9A WRAP53 WTIP XAF1 XDH XRCC2 XRCC3 XRN1 YIPF5 YPEL5 ZBED2 ZBED3 ZBP1 ZBTB16 ZBTB22 ZBTB7B ZC3H12A ZEB1 ZEB2 ZFP36L1 ZFP57 ZGRF1 ZMIZ1 ZNF114 ZNF185 ZNF267 ZNF365 ZNF367 ZNF467 ZNF519 ZNF581 ZNF608 ZNF750 ZNFX1 ZSCAN31 ZWILCH ZWINT
